Paper: PMC9714193
Gene lists read by software from the paper's tables and supplementary files (Rummagene). Names were converted to human gene symbols, whatever the organism studied; row order is not kept.

Column: 13148_2022_1378_MOESM1_ESM.xlsx-AddTable1-Unnamed_3
Caption: case-control design, including about 300 cases with non-drug-treated diabetes, 300 controls without diabetes, and **1**  Additional file 1: Table S1 Relationship between DNA methylation of differentially methylated positions and gene expression as reported in the iMEHTYL database. Table S2 Enrichment analysis for the top 20 pathways associated with renin, aldosterone and ARR. Table S3 Median methylation beta levels of differentially methylated positions, stratified by geographical location of residence. Fig. S1. Participants inclusion flow chart. Fig. S2 QQ plots of bacon adjusted p-values for renin, aldosterone and ARR population. Fig. S3 Differentially methylated region (DMR) annotated to chromosome 6 (NFYA) associated with renin concentration. Fig. S4 Differentially methylated region (DMR) annotated to chromosome 6 (RNF39) associated with renin concentration. Fig. S5 Differentially methylated region (DMR) annotated to chromosome 6 (HLA-DRB1) associated with aldosterone concentration
Genes (6): CALN1, RPL41, SKIL, MLYCD, PTPRN2, KCNT1
